Paper: PMC11149410
Gene lists read by software from the paper's tables and supplementary files (Rummagene). Names were converted to human gene symbols, whatever the organism studied; row order is not kept.

Column: mmc1.pdf-0-Unnamed_0; mmc6.pdf-46-Unnamed_0
Genes (6): PIK3CA, FBXW7, KRAS, ARID1A, PDGFRB, PIK3R1

Column: mmc1.pdf-7-Unnamed_0; mmc6.pdf-53-Unnamed_0
Genes (10): PAX6, HIF1A, STAT3, RARA, EGR1, JUN, ATF2, SP1, EPAS1, FOXL2

Column: mmc1.pdf-8-Unnamed_0; mmc6.pdf-54-Unnamed_0
Genes (12): LAMB1, EFNA5, FN1, PDGFB, RELN, LAMC2, C3, ANXA1, LAMA1, ITGB1, SPP1, NAMPT

Column: mmc1.pdf-8-Unnamed_7; mmc6.pdf-54-Unnamed_7
Genes (25): ITGAX, PDGFRB, ITGA6, ITGA9, ITGA8, EPHA3, ENG, CD44, INSR, PLAUR, EPHA4, ITGA11, PTCH2, CD36, OSMR, ITGB6, ITGA5, TFRC, ITGB1, ITGA1, ITGA2, JAM3, FLT4, ACKR3, EGFR

Column: mmc3.xlsx-221229_supplementary_table_snRN-Table_S2
Genes (2022): RRAD, MIS18BP1, TGM2, IFT81, SOX4, PHIP, PBX1, RRP9, GRIN2A, ZNF831, TTC34, CBFA2T2, ATP6V0E1, BTG3, TIMP2, HNRNPAB, ABCC2, DHRS7B, CAPN14, SLCO4A1, WSB1, DLEC1, CATIP, ITGB5, C1orf21, CADM3, EFHD2, CEP55, TNK2, SHISA6, RPS7, DNAAF1, EML4, SMC1A, MIPEP, ERC1, CFAP46, VPS35L, DNAI1, KIF5B, YWHAQ, TSPAN5, ATP6V0D1, GSDME, IQGAP3, CCDC60, NRXN3, LRRC28, ATP6V1H, TMED5, NR4A1, EPS8L2, FAM227A, INTS8, GRAMD2B, CLTA, IFITM3, WFDC3, BANP, MICAL3, DDIT4, CMKLR2, FAM135A, MX1, CYSTM1, RPL14, KDM2B, FAR2, ROCK2, SLC25A25, ITFG1, CFAP47, TTC23L, NBN, ZNF217, SCD, IFITM2, PHF8, PRIM2, XRCC2, LEFTY1, KLRG2, VPS13C, ZNFX1, PLCH1, ATP10A, ACTR2, SIPA1L3, NAPG, WDR19, SLC1A3, HLA-DPB1, GNGT1, PRRC1, MAP4, LRRIQ1, KRT8, NPHP1, DSN1, ICA1L, FANK1, SEC63, NCOA7, SLFN13, ANXA3, RAD54B, FUS, CFAP107, SARAF, ASRGL1, MAPK4, ARHGAP39, MANF, UBC, HMGB2, PDE7A, TTC19, BLTP2, NELFA, CASP9, PFKFB3, NHSL1, DPM1, CLDN3, ENPP1, CEP135, NETO2, ACSF2, HROB, PRLR, ARG1, ZNF675, GTF2H2, NAALADL2, CCNE1, ZNF730, ZFP36L2, BBOF1, MTMR12, PPARG, DGKH, EVC, MCM10, INSYN2A, CD74, PTPN13, RPLP0, CSTB, PYY, SLC5A5, SDF2L1, CCDC146, RPL37A, BICD1, NEURL1, NSD1, FAM81B, REV3L, CRLF3, NMD3, SPATS2L, TLN2, SDCBP, RARB, GOLGA8A, PARP14, SKAP1, RPL19, NRBP2, PTK7, CEP112, FREM2, BMPR1A, BCAR3, CFAP61, ELF4, CD24, RIMS2, B4GALNT3, RPS13, MASTL, REST, MAP3K4, DNAAF11, PROM1, CLU, PRICKLE1, CHD7, GCNT4, LAMP1, ATAD2, PLCG2, RIF1, NAV2, GAS6, GPX3, SPCS2, SERHL2, IL6R, GPATCH8, ENAH, COQ4, HIF1A, ARK2C, AK2, CLDN4, RAB2A, CSPP1, ACVR1B, PARN, TMEM150A, OTUD6B, XBP1, ENO4, DEPDC1B, MGLL, TMEM101, ENOSF1, TOR1AIP2, NDC1, XRCC4, ALG1L2, ITPA, ALS2CL, TULP4, TOB1, PCMTD1, RPL15, NT5DC3, PRKD2, PTPRM, HINT1, FRMD6, SNED1, GAS7, NASP, TCEA1, ACTB, TMEM132B, NNMT, SLC1A1, CCDC91, CCDC57, MYO5C, SQSTM1, ITSN1, COL27A1, TACC3, USP28, LAMC2, B4GALT5, RNF114, CCDC170, TYMS, SH3D19, CITED1, AKAP1, RPS19, WDR47, MIB1, CST3, CABCOCO1, PTPRG, VAV3, CRPPA, RBP4, MTHFD1L, RGS3, IGFBP5, NCAPD2, OOEP, KNTC1, XPO5, FANCC, CHCHD3, SLC60A2, ATP6V1C2, RNF130, IGFBP7, CGAS, MAP3K19, PRKD1, STIL, DYM, ENY2, MCTP2, ARHGAP44, KLF12, ANP32B, STAU1, STAU2, ARMCX2, SPEF2, NIBAN2, ANKRD13A, XKR4, HECW2, LMBRD1, USP6NL, ENTPD3, OCLN, GPATCH2, TPT1, SLIT3, CERS6, AP3S1, CAPN5, EML2, MBNL1, GNG7, RRM2, SLC26A2, VCP, RPL41, RAP1B, CD164, GABARAPL1, MDK, ANKRD26, ARMC2, SPTBN1, SERF2, KIAA1671, GPRC5A, TSHZ2, XYLB, TOP2A, RBL1, CDK19, KPNA2, GHR, GALNT6, HELLS, GC, ZNF26, NUP205, CEBPZOS, DSP, CFAP73, CSE1L, IVNS1ABP, DENND2A, TCF20, USP32, TK1, CDC45, ARMCX3, SLC12A3, TFB1M, ZFYVE21, SEMA6D, ZMIZ1, PPP4R2, MOXD1, SLC23A2, CSTPP1, CPEB3, SDK2, FAM174B, ZNF552, SIRAL2, SNTB1, KCP, CCT5, GSDMC, ESRRG, BUB1, SMC1B, PDE7B, QSOX1, ELP3, DNAI4, USP48, SLC16A3, ANXA2, MSH2, TGFBR3, CDH9, CDH11, RASA1, MBOAT2, PTPN20, IGF1, ALPL, RBPMS, C12orf76, PPM1E, ACACB, ADGRL2, IFIT1, CMTM4, RAC1, CPSF6, YY1, BFAR, CD22, ZNF532, NSD2, FAT1, NPC2, HIPK3, DNMT1, MAML3, SLC2A1, FLNA, ATF3, ZNF248, IGF2BP1, DNAJC15, BLNK, DENND6B, RPS14, CLMP, CCNB1, EEPD1, PLXNA2, SORBS1, ROPN1L, TPM3, FRY, MORC4, TBC1D22A, CFAP100, PPP1R42, RASSF8, TENM3, ANGPT2, DEPDC1, DNAJC13, PCLO, ARID1B, SERPINB9, CSAD, PLXND1, DHRS7, POLE, NAMPT, KRT71, NOCT, ANLN, WFDC10B, SLC14A2, MYL12A, HLA-DRA, TCERG1L, CDHR3, HECTD4, CCSER1, AK7, LIN54, COL25A1, TMEM64, MGAT3, MT-ND2, NR1H4, PKIG, DLGAP1, MYOCOS, ITGB6, DNAH7, THOC3, DZANK1, CTSA, DLG3, OSBPL1A, MTHFD2L, ZFP64, ZNF850, NRSN1, CFAP96, AKAP12, CD63, TDP2, PIAS1, CD36, MELK, PHKB, BDP1, PPTC7, EFNA5, WDR72, NDRG1, CCPG1, ENKUR, ARHGAP21, SLC7A8, LAMB1, DLK1, ATP6V0A4, ZNF75A, ATP9B, CKAP2, EPAS1, MUC5B, RTRAF, SPATA6, PFKP, TMEM231, ASTN2, RPA1, FANCA, CCDC141, MPHOSPH8, SCPEP1, TCHP, EIF1AX, NLGN1, SMARCA2, TUBA1B, MAP2K4, GUK1, NELL1, SLC27A6, GDI2, MAD1L1, POLE2, PPP1R9A, IL17RE, OPN3, PARPBP, TMEM68, RPL13, DEPTOR, SLC2A14, SRSF9, AZIN2, BMP7, ARMC9, ACAA1, GPD2, MAN2A1, ABCA13, UBAC2, RECQL4, MAK, RPS20, OTUD7A, PCBP1, USP22, CD2AP, TRIR, TONSL, TFRC, CDK17, CYRIB, KCNQ1, SEMA6A, DPP6, XRCC3, UGCG, NCAPH, TDRKH, KIF20B, AEBP2, SLC22A23, DCDC2, DTWD2, CAMK2G, RAB13, HSPD1, PDE10A, NUP155, EPHA6, DERA, KLHL18, TRPM4, ARFGEF1, TEX9, SLC16A10, IFT172, CIT, MCM4, GARRE1, CFAP91, SLPI, RPL13A, CCDC12, GLI2, IFT56, SLC6A6, JADE2, ATP1B1, NR1H2, LYPLA1, FRMD4A, ESRP1, TAX1BP1, AKAP10, ETS2, CEP44, DYNC2I1, LCN2, H2BC11, FGL1, PDXK, SPHK1, CDC42, PSMD4, EDNRB, POU5F1, KIF1C, SORL1, RSPH1, RAB15, WDR26, HECW1, WDPCP, SERBP1, NCAPG, GPCPD1, CSNK1A1, RRM1, TAFA5, ODAD4, RGS6, SYT8, TTC7B, PTAR1, RIN3, CPD, PIN4, CA2, HSPA5, MYBL1, CALR, DGKD, DHRSX, LDHB, MKI67, PLEKHA5, LRRK2, AIM2, ATP9A, AKR1B10, OFD1, SORCS2, WDHD1, IFT88, KIF15, DUSP1, WFDC2, AIG1, LIN9, SPTLC2, TPCN1, GSTM3, FGF12, CABIN1, PTBP3, EFCAB11, SCGB2A1, ABHD3, OAF, MSRA, MFAP3L, ACSM3, FLVCR2, DDX46, AURKB, HILPDA, LRRC74B, PIF1, SKA3, MAPK9, MT-CO2, EPHX1, WDFY3, AK9, PARD3, ZNF471, TIMP1, PACRG, PDCD6IP, ABLIM1, ZNF487, RAP1A, PTGES3, MYH14, KIAA0232, PRMT8, FOSL2, MTUS1, RPL28, PCDH7, GSG1L, ATP8B1, MT-ATP6, RELN, TTK, SNX3, FN1, GRM4, CEBPZ, KIFC1, SSR1, CFAP58, EXO1, CENPK, HSPB1, SAE1, WDR35, FMNL2, RIMKLB, DOCK9, SIRPA, RPL36, SGO2, UBXN2B, SAMD12, MPHOSPH9, HMGN1, UGP2, RPL6, RNF180, CFAP54, ACOT11, NFKBIZ, PRDX6, ANKRD45, MUC16, SDC4, PTPN6, TRIQK, AFG2A, RGS12, DDX6, ID1, ASF1B, SOCS4, PMEPA1, CIP2A, GRAMD1C, IGFBP3, PBX3, TNFAIP3, KIFC3, CFAP44, LNX2, GULP1, KIF18B, DRC3, BAIAP2L1, RIPK2, LINGO2, AURKA, MGST3, SLCO2B1, SLC38A9, IER3, OSBPL11, CFAP70, LLGL2, RFC3, GPX2, PSD3, TOPBP1, GAPDH, ZBTB11, TBC1D19, HDAC9, HNRNPU, TCIM, RPL36AL, NR4A2, RPL23, HAVCR1, ZNF33A, TACC2, DEK, RPS18, LCOR, IFT122, DRC9, ATP2B1, FA2H, NUP85, SDC2, CDV3, TMCO1, CD44, HAUS6, ATP1B3, NEIL3, CCNF, FTL, LIG1, RPS23, ODF2L, SPAG16, PCBP2, KIF16B, GRB14, RPS15, EML1, PTRH1, PRKCH, PDIA3, LRP4, SCUBE2, TNS3, ARHGAP26, COBL, SHISA9, PCMTD2, SDK1, PPP1R3B, URI1, RTTN, WDR93, DSCC1, HSP90AB1, TICRR, EVI5, SPOCK1, CHST12, LIPH, MYBL2, BHLHE40, SLC12A7, CCDC187, APBB2, MTM1, C7orf57, VWA3B, LGI2, SHISAL2B, TMCC1, SLF1, GNAS, TMEM184B, NDC80, KRT19, AOC1, OBI1, NDUFA5, DYNC2LI1, MDFIC, FOXP2, CA5A, TSGA10, KIF14, HNRNPA1, METRN, INTU, MT-CO3, SMAD2, CSNK1D, SLC43A1, LAMA1, TMEM163, OXR1, CENPP, IQCH, DDX52, RELL1, S100A11, RIBC2, EFCAB6, RAD9A, KIF11, BARD1, VSIG10, RANGAP1, ADGRF4, DSTN, SPATA17, POLQ, ITGB1, RDH10, CCDC7, FBXL17, DDX21, TTLL5, NME3, DENND5B, PRRX1, CPAMD8, MCM3, ACTG1, CAPS, HOXB3, TACC1, FAM89A, CREB5, IL17RC, GNG4, FEZ2, POLA1, HBS1L, OSCP1, MTSS1, STAT2, CNTRL, ANKDD1B, WWOX, CHODL, SLC9A2, TTLL9, MTBP, CPAP, HMMR, ZRANB3, MDM2, RHEX, CNOT2, NET1, UHRF1, CMIP, FBXO31, UBE2N, SPAG8, TMEM65, KLHL32, GON4L, MT-CYB, EBP, CDC6, KIF22, AMPD3, TANC2, CACNB2, BBS9, TFCP2L1, CBR3, XPO1, MEIS3, HMGCS1, SPAG1, BCAP31, POC1A, GLO1, IRF2BP2, E2F7, CDK1, MT-ND1, TM4SF1, MCM5, DLG5, HSPA12A, NDFIP1, SGSM1, PLPP1, BACH1, MAP1LC3C, PPP1R21, LMO2, PSMD8, TRPM7, CFAP74, TMPO, HEBP2, MTDH, PTPN11, KIF6, RPS6KA5, LOC102724197, ADAMTSL4, MRPL18, ST3GAL1, ACER3, GLG1, PAG1, NOS1, CAMK1D, WDR62, FAM151B, DNAH6, TENT5A, KIAA1549, ASPM, ARL15, MSTO1, KANK1, SUSD1, RMND1, CRY1, TGS1, RAB21, CNIH4, CCDC150, CFAP43, ZNF667, APOL1, MCC, SV2C, CFAP221, CFAP210, ZBTB10, EGLN3, LRMDA, GALNT7, IRAK4, METTL16, CCDC18, STS, RAD51B, HGD, MYBPC3, COL23A1, DBF4B, IPMK, TEKT1, CLXN, KIF9, TMEM176B, SLC9A8, IFT140, ZHX3, KCNJ16, LRBA, SYCP2, RAB3B, CEBPD, SLC3A1, PPARD, CTTNBP2, DNAH3, KIF18A, CCT8, SLC19A3, RAD51AP1, CATSPERB, BCO1, DYNLRB2, TTF2, SLC15A1, NMT2, ZSCAN31, DCBLD2, UBE2D2, PSEN1, DIXDC1, UBR1, IDO1, TXNDC12, PPP4R4, RAD21, MYH9, TET1, RPS9, PPIL6, GALNT2, CABLES1, STXBP4, XRN1, NEMP1, IFT74, PALM2AKAP2, TSPAN11, MYO5A, CLDN1, ARMCX4, SLC36A4, ABR, NR6A1, COMP, AMZ1, DYNC2H1, EDA, ANKUB1, SEMA4B, PTMA, CMTM8, EIF4G1, MSI1, RPGR, DLC1, SLC7A5, NDUFV1, CPNE8, WDR86, ARHGEF4, CRACDL, CEP78, ACTR1A, GSTA4, CYP20A1, VCAN, LGR5, ADNP, SNRK, DCPH1, COL1A1, PIGN, LMNB1, GABBR2, RAD54L, CFAP99, LRGUK, SLC68A1, RPN1, DCBLD1, SPIDR, DUSP18, RHOBTB2, NAXD, ARHGAP42, NFATC2IP, CWC27, GRIN3B, EPB41L2, TPX2, CEP295, CFAP299, TIAM2, CCDC14, RO60, C8orf34, NIPAL2, GALNT17, METTL9, APOL2, FOS, KLF6, CDCA2, TMSB4X, NUP107, RNF213, USP54, STON2, LYPLAL1, CEP192, USH1C, CDCA8, BLM, SENP7, CKAP5, JARID2, DCDC1, EGLN1, RPL18, ZNF875, RPS3, ALDH1A2, NRG4, ERI1, ADAMTS16, FAM149A, LDLRAD4, NFIA, CHEK1, NID2, CHMP5, PCED1B, CLSPN, EIF3A, ZNF19, ANXA4, PLOD2, RABGAP1L, LSAMP, H3-3B, PLXDC2, KIF4A, DYNLT1, GPX4, ATXN1, MDH1, DCLK2, IL1RAP, CDYL, TNFRSF25, COL26A1, MDC1, MORF4L1, TAF13, LAMB3, PKDCC, PXDC1, NAA38, MORN3, CD9, ATL2, BTBD3, AZIN1, LAMA3, SPATA6L, CUEDC1, NDE1, NDUFS8, RASGEF1B, IQCK, BCAS3, SPP1, LRRC37A3, IL17RA, GINS1, LGR4, BTBD9, SPTLC3, SREBF2, EEF1A1, LINGO1, SLC4A8, NUP153, BRCA1, GSK3B, RHOV, EFHC2, CNNM2, PAPPA, RPS2, DST, MERTK, PLAG1, CPT1A, ZFAND3, OSMR, PIP5K1B, SPATA7, LRRC69, GEN1, CENPF, ARHGAP35, NUCKS1, MTLN, ZNF337, TKT, RFC2, INPP4A, SLC44A5, CHL1, IFT38, ZNF519, MAP7, HP1BP3, NTN1, HNRNPF, EIF5, ZDHHC14, GCNT1, DIAPH3, GABRP, ODAD2, CANX, TNFSF10, USP10, DNAH5, LAMTOR1, SELENOW, TOX, FBXL2, SEMA4A, CAPN8, INCENP, AKAP13, IFI6, FHL2, SPC25, MMS22L, SVIL, TRIM5, SERP1, IFI27, ST6GALNAC1, SIRT7, CA12, CPNE3, UHMK1, PLLP, DDB2, DENND4C, PRSS23, SHCBP1, BAZ1B, NT5DC1, DNAL1, SDR16C5, TAF7, DMD, HGSNAT, RBM47, FOLR1, VRK1, ESPL1, WRN, SEMA4G, PLEKHG1, CENPE, HM13, TEAD4, COLEC12, PYGB, TRPV1, CAB39, ASH2L, MT-CO1, MND1, ANKRD36, DTL, ST6GAL1, SPSB2, SEMA5A, SCCPDH, SGMS2, MED13L, PGP, RHOBTB1, WNT9A, EXOC7, KAT6B, MT-ND3, SHTN1, UBB, CAMK2D, SMURF1, AK8, RMDN1, SACK1D, SPAG17, RPL8, BUB1B, SMC4, VAPB, TPK1, OSBPL3, BCAS4, ZMYM4, MT-ND4, EIF4G3, SLC3A2, GPC3, GNG12, VPS13B, EIF5B, TXK, INO80D, TAOK3, NME7, SDC1, ZNF521, RBM10, CEP128, BCL2L11, SHANK2, DNAJB13, RPL29, RPLP1, PRUNE2, SDHC, MCM9, PHTF1, PSMB5, NSMAF, SMCO4, TRIM71, CCT3, PHLPP1, PLEKHH2, ANKMY1, KLF5, STPG2, SYNE1, SGO1, GIT2, PGK1, CLDN14, STX2, HYDIN, RP1, HSP90AA1, SERINC3, DRC8, DOC2B, ELL2, DNAH12, MID1, IMPG2, RXFP1, PLAAT4, PLEKHH1, DCAKD, LEKR1, REEP5, CHURC1-FNTB, RSPH3, PON2, S100A9, LAPTM4B, C5AR2, ANXA1, NCAPG2, TRPC6, NRG2, CHMP4B, PRKDC, TIAM1, MCU, NME9, DNER, TSPAN1, MIA3, MRE11, WDR90, GRHL2, SLC8A1, GNAO1, NFIL3, SLC35F3, ZBBX, ITPRIP, AUTS2, UBE2G1, KIAA1958, TROAP, BCAT1, CMPK1, BRI3, HMGB1, ZNF718, TUBGCP3, ID2, ANGPTL4, ARHGAP6, TXNRD1, TIMELESS, IFI16, VPS37B, SCN8A, BCL11A, TSPAN9, KCNK13, SLBP, KAT6A, CCND3, SLC25A29, SLC26A3, FRMPD2, SHROOM4, ADAM17, PHLDB1, HNRNPK, BNIP3L, GTSE1, IL4R, MAFK, WASL, DOK5, CENPU, TFPI2, KCND2, ANK1, SEMA3B, NLGN4X, MBIP, CDC73, CGNL1, CFAP251, CTDSP1, RPS27L, NDUFB9, RPL7, ASAH1, CDCA7, MX2, ZNF90, IPO9, EIF2S2, HIBADH, G0S2, ATAD5, STXBP6, PIR, TTC29, CHAF1A, CFAP57, PLAUR, ITGA6, DNAH11, SMAD3, RPL3, ITGA3, NPC1, CROT, TC2N, ADAM19, RFX2, ITPKC, PTPRJ, ERRFI1, SERTAD2, CCDC77, NDUFV2, SMIM14, ALCAM, RNF150, QKI, CEP152, CEP83, PADI1, HLA-DRB1, NSFL1C, PLA2G10, YTHDF3, SLC2A3, NIBAN1, CLHC1, PRKAR1A, FANCD2, MAP3K8, TFCP2, RNF13, UBE2C, SCLT1, ALK, FHIT, APBB1IP, ODF2, MLF1, DSCAML1, C6orf118, CTSB, JUNB, CSMD1, TFAP2C, DECR1, DPY19L4, CTNNB1, PIGR, GSTK1, RBM12B, ITGB3BP, ZFYVE9, ANXA6, DDX24, MOGAT1, KIAA1217, CFAP92, CPS1, KYNU, GRIP1, TNFRSF12A, PROM2, CRYL1, KCNIP1, HMGCR, TRAM1, MEIS1, RFWD3, GRIA4, CDC42BPA, HYCC1, NAP1L1, KCNG3, DGKZ, ABCD3, SAMHD1, FOXN3, PLEKHM3, POLR2A, DNTTIP1, HNF1B, FANCM, MCM8, TTLL10, RELCH, AGBL4, RPS6KA6, PHF21B, HYAL1, TBX18, FAM171A1, S100A6, OIP5, EFHC1, GDPD1, FOXJ1, DISC1, ADGRA3, BST2, P4HA1, MSI2, ZNF814, SLC9C2, PFKFB4, RGS20, STOX1, TAB2, LVRN, ZGRF1, PCNT, ITPR2, PTPRD, PBK, TMEM87B, TALDO1, BRCA2, DNAI7, DIP2C, TOMM70, MYO1E, MAST4, SUZ12, OSBPL10, CHST8, CFAP157, TMEM233, DZIP1L, CFAP69, TAF2, EIF3E, STK3, SASS6, LDHA, CDK5RAP2, NUCLEOLIN, EFCAB12, HVCN1, RPL10, NSMCE2, TPD52L2, VDAC1, CACNA2D2, FGF14, ZSCAN1, KATNIP, GLUD1, R3HDM1, PKHD1, CAMKMT, ATG10, LPP, EDEM3, HDGF, CEMIP, PHYHIPL, ANXA5, SENP2, NEK5, TMEM67, HUNK, SLC4A11, ZNF83, SKA2, FOXM1, CLIC4, HIC2, CREG1, FAF1, CDC7, SERPINI2, ZNF350, LHFPL6, RPL11, NME5, MAMLD1, IGFBP2, PTH1R, HS6ST3, PLEKHG4B, AMBRA1, ABTB3, PCSK6, KIF27, RB1CC1, RPL27A, TBCD, GALK2, CSGALNACT1, CDKL5, KANSL1L, DOCK10, CEP170, NDUFAF6, PHLDB2, ZNRF3, HK2, GPAT4, CERS3, GRIA3, EYA2, BRIP1, CASP8AP2, EPC1, GDPD2, OPHN1, C6orf62, SLC35D4, ANO2, HLA-DPA1, EFR3B, C5AR1, C21orf58, SLCO3A1, ACSS3, SLC16A14, OSGIN2, DNALI1, DEFB1, JUN, MAP2K6, EDF1, NUF2, GDF15, TTC39C, PRICKLE2, DNA2, JAK1, ARMC3, F3, ZNF706, LYN, ERBIN, CFAP77, CALM1, EEIG1, CPA6, KIZ, ZNF682, ZCCHC2, PSMD14, ZDBF2, DRC7, ZNF586, PLCL1, KCNMA1, RACGAP1, NUP210, KSR1, GAS2L3, FHAD1, DDX11, MMP1, SYT1, CC2D2A, RAD18, SULF2, PNN, DNAH9, RPS6, CEP162, TPM1, CPM, PRDX1, LBP, PIM3, RFX3, CCDC50, KIAA0825, PNRC1, CFAP45, ENTPD1, EPB41L5, YBX1, ADGB, PCSK5, STAG2, SEC62, DOP1B, SETD2, KRT7, SHLD1, TNIK, ORC6, ARHGAP12, MTFR1, FSD1L, C3, POC1B, PLAGL1, RSRP1, NUCB1, ULK4, ECT2, GRAMD2A, HUS1, FTO, EEF1A2, SULT1A1, CCDC138, SMPD4, ENPP2, EFCAB13, PRR11, DBF4, NFIB, CLDN7, RTN1, PLEC, TMEM232, NEDD4L, TRAK2, SPIRE2, LNX1, DNAAF4, KAT14, RPN2, EIF3H, IFT57, IGF2BP3, RNF168, FARS2, DNAI3, ANKRD37, TFAP2B, IL6ST, CCDC180, KCNB1, STRBP, RTF2, CENPI, ERO1A, PAPOLA, TRIM31, HP, G2E3, LGALS3BP, XRN2, USP8, KIF23, MYO19, DOCK1, ZFHX2, DPYSL2, NMU, CYP2C9, ZNF407, TERF1, ILF2, TMBIM6, RNF144B, SRGAP2, EEF1D, KNL1, ODAD1, SCYL2, CDS1, SPATA18, CCDC40, IFT54, FIRRM, HLA-B, ESPN, FANCI, SNAPC1, TBC1D31, CARMIL1, CPXM2, AOPEP, FAM3C, ZNF644, SLC24A3, CHST11, MYO7A, ANKRD12, SUSD2, RCOR1, TBCK, GPSM2, NCAPD3, HORMAD1, COL19A1, HLA-A, SHMT1, OPCML, HIVEP2, RIC3, COP1, PRKCA, SNTB2, XPO6, RPS11, DUSP5, PDE4D, TRHDE, YWHAZ, DRC1, EFR3A, CAP1, SPDL1, IRAK1BP1, CLMB, EYA3, NFKBIA, CCNH, SLC39A11, ARHGEF28, TNFRSF21, MAPK10, POLD3, GBE1, CDC42BPB, WDR49, UBA52, BAIAP2, NTN4, TMTC1, CEP126, CDC25C, PTPRE, LPIN3, IKBKB, KIF24, APOLD1, KCNE1, DUSP6, PALM, ZBTB20, NFKB2, GAB2, MEGF9, WNT3A, RND3, SLC9A9, WWP1, RHEB, PPA1, CALD1, CCDC191, RPGRIP1L, IDH1, HLA-DMB, PGM2L1, WDR76, VPS8, LRRC23, LPIN2, MOB1B, MTMR8, NCOA2, PEAK1, DLGAP5, WAC, HLA-C, SLC25A16, ITGA2, COX7A2L, VTCN1, SLC22A3, AHNAK, ILRUN, ATF7IP2, PDGFB, IQUB, RPS3A, ARHGEF38, LIFR, PARD6B, NEK11, TRIM2, CARS1, CAPS2, B2M, NR3C1, FTH1, C12orf56, IMPA2, PTPRT, CCDC148, SLC16A2, ADAMTS17, EMC2, MT-ND5, RAB11FIP1, ADAMTS6, LAMB4, ZNF440, CCDC198, KIF2C, CHEK2, GPT2, EIF4G2, FBXL13, SLC52A1, MARCHF1, NQO2, RTN3, DOCK5, PLTP, CPEB4, TTN, VWA3A, PBX4, CERKL, SPSB1, JAZF1, EZH2, LRCH1, PAX2, TDRD10, SEM1, ARHGAP11A, PCNX4, VWA5B1, POLA2, PPM1G, PLBD1, UGDH, RPS4X, CHTF18, DTNBP1, UST, TCP11L1, ASPH, TCTN1, RAMP1, NUSAP1, PHF20L1, SAP18, MOK, SCIN, CSNK1E, EPB41L3, TFPI, LMO3, SLC16A7, CYBA, BASP1, UTRN, TTC21A, STK33, ZBTB44, PDP1, GK, PDK4, CCDC30, CYTIP, CAPRIN1, HNF4G, ATP2B4, PDLIM5, MAPK15

Column: mmc4.xlsx-Sheet1-Unnamed_1
Genes (17): IL6, TNXB, AGTR1, OGN, CLEC3B, PDGFRA, IFI27L2, CXCL12, LMNA, EFEMP1, DPT, C3, COL14A1, PDPN, HAS1, SVEP1, GSN

Column: mmc4.xlsx-Sheet1-Unnamed_2
Genes (12): HLA-DQA1, NKAIN4, MSLN, ARHGDIB, EZR, SAA2, NHERF1, SLPI, PTGIS, F11R, CLU, CD74

Column: mmc4.xlsx-Sheet1-Unnamed_3
Genes (17): SERPINF1, MYL9, TAGLN, CTHRC1, POSTN, CTSK, TPM1, COL12A1, DKK3, INHBA, THY1, FAP, BGN, THBS2, MMP11, ACTA2, TPM2
